Source: Rummagene, which extracts columns of genes from supplementary tables. Genes are given as human symbols even where the study used another organism, and not in the table's order.

Genes (104): ACAP1, AFF1, AHNAK2, ANKRD16, ARHGAP15, ARID3A, ARID5B, ATG5, ATXN1, ATXN2, BACH2, BANK1, BBIP1, BLTP3A, C1QTNF12, C3, CARMIL1, CD226, CD40, CDH23, CDKN1B, CFB, CLEC16A, CPNE5, DGKQ, DOT1L, DRAM1, DSE, EIF4H, ELF1, ETS1, ETV3, FAM193A, FBN2, FBRSL1, FCGR2C, FCHSD2, FCRL5, FNIP1, GALC, GTF2H1, GTF2I, HIP1, HLA-A, IKZF2, IL10, IL12RB2, IL2, IPCEF1, IRAK1, IRF1, IRF7, ITGAM, JAK2, JAZF1, KIT, LEF1, LPP, LRRK1, LYST, MTF1, MYNN, NADSYN1, NCOA2, NT5C2, OAS1, OVOL1, PDCD5, PLCL1, PLD2, PRKCB, PRPS2, PTPN22, RABGAP1L, RAD51B, RASGRP3, RERE, RGS1, RPS20, SCAMP5, SIGLEC5, SLC15A4, SMYD3, SPIN3, SPPL3, SPRED2, SSBP4, ST8SIA4, STAT4, STIM1, STN1, TASL, TERT, TIMMDC1, TNFRSF13B, TNIP1, TRAF3, TSLIG3B, TYK2, UBE2B, UBE2L3, USP18, WDFY4, ZSCAN23
Column: Table_2.xlsx-SupplementalTable2A_182_SLE-Mapped_gene
Caption: L2G algorithm was able to confidently identify 63 putative causal genes within these loci (**Supplementary Table 2B**)  Human T1D Polygenic risk variants from GWAS catalog and putative causal gene(s) as identified by OpenTargetsGenetics L2G pipeline – columns are identical to Supplementary Table 2A, except that they apply to type 1 diabetes and not Systemic lupus erythematosus  Click here for additional data file

Genes (90): ACAP1, ANKRD27, ARHGAP15, ARID3A, ARID5B, ATG5, ATXN1, BACH2, BANK1, BCL2L11, BLK, C10orf105, C12orf42, C1QTNF12, C3, CABP1, CD226, CD40, CD44, CD58, CD80, CLEC16A, COQ2, CPNE5, CREBL2, CTDP1, CTLA4, DGKQ, DRAM1, DSE, ELF1, ELF3, ERBB4, ETS1, FBN2, FCGR2A, GALC, GRAP2, IKBKB, IKZF1, IKZF2, IKZF3, IL12A, IL12B, IL12RB2, IL7R, IPCEF1, IQCN, IRF1, IRF5, IRF8, ITGAM, JAK2, JAZF1, KCTD6, LBH, LEF1, MCM6, NCOA2, NR4A3, OAS1, PGS1, PLCL1, POU5F1B, PRKCB, PTPN22, PTPRC, RAD51B, RASGRP3, REL, RGS1, SHOC2, SIRPD, SLC15A4, SLC17A2, SMYD3, SPRED2, ST8SIA4, SYNGR1, TCF7, TERT, TET3, TMEM86B, TNIP1, TPCN2, TRAF3, TRPA1, TYK2, USP18, ZFP90
Column: Table_2.xlsx-SupplementalTable2A_182_SLE-Putative_Causal_Gene

Genes (77): ACAP1, ACOXL, ADAM30, AFF3, AGO2, ANK3, ANKRD55, APOBEC4, BACH2, BLTP1, C1QTNF6, CAMK4, CAMSAP2, CD226, CENPW, CFTR, CLEC16A, CLEC2D, CLN3, COBL, COLEC10, CTSH, CUX2, DGKQ, EFR3B, FLI1, FOXN3, FTO, FUT2, GAB3, GATA3, GATD3, GLIS3, HLA-DRA, HORMAD2, IKZF1, IL2RA, IL6R, INPP5B, IRF4, ITGB3BP, ITGB8, JAZF1, KCNQ1, LMO7, LRP1B, M6PR, MAPT, NAA25, PRKD2, PSMB2, RAB5B, RAD51B, RASGRP1, RGS1, RNLS, RPAP2, RPS6KA4, SEMA4F, SEPTIN2, SHC4, SIRPG, SKAP2, SLC1A2, SLC25A21, SMG8, SPRYD3, STAT4, STK39, TCF7L2, TOX, TPSG1, TTC33, TYK2, TYR, UBASH3A, UGT1A6
Column: Table_2.xlsx-Supplementary_Table_2B_118_T1D-Mapped_gene

Genes (56): ABCB5, ADCY8, AFF3, AKAP11, ANK3, ANKRD55, APOBR, BACH2, CD226, CD69, CENPW, CLEC16A, CTLA4, CTRB1, CTSH, ERBB3, FASLG, FLI1, FOXN3, GLIS3, HORMAD2, IL2RA, JAZF1, M6PR, MADCAM1, NR4A3, PDGFD, PGM1, PRKD2, PRR11, PRR15L, PTPN2, PTPN22, RAD51B, RGL1, RGS1, RNLS, RPS6KA4, SEMA4F, SH2B3, SHC4, SIRPG, SKAP2, SLC1A2, SLC25A21, SPRYD3, STAT4, STH, TAGAP, TBC1D4, TNFAIP3, TRIB2, TYK2, TYR, UBASH3A, ZFP36L1
Column: Table_2.xlsx-Supplementary_Table_2B_118_T1D-Putative_Causal_Gene

Genes (36): ADA2, ADAR, C1QA, C1QB, C1QC, DNASE2, FAS, FASLG, IFIH1, IKZF1, MAN2B1, OTUD1, P2RY8, PEPD, PRKCD, PSMA3, PSMB4, PSMB8, PTEN, RAF1, RAG1, RAG2, RELA, RIGI, RNASEH2B, RNASEH2C, SAMHD1, SAT1, SHOC2, SOCS1, SOS1, TNFAIP3, TNFRSF13B, TNFSF13B, TREX1, USP18
Column: Table_1.xlsx-A_Monogenic_Human_SLE-Unnamed_0
Caption: In contradistinction to SLE, only very few (8 of which we are aware – **Supplementary Table 1B**)  Monogenic Routes to Human autoimmune Type 1 Diabetes – Gene(s) refers to the gene or genes that when mutated has been reported to lead to lupus or a lupus-like phenotype. Gene name refers to the HGNC (HUGO Gene Nomenclature Committee [https://www.genenames.org/]) official full name for that gene. Locus refers to chromosome and cytoband for that gene. Protein refers to the common protein name for a particular gene. Inheritance indicates the mode of inheritance (if reported) according to the abbreviations at the end of the table. Pathway refers to the reported pathway disrupted by the mutation. Phenotype refers to the phenotype observed according to online mendelian mutation in man (OMIM) [https://omim.org/]. Reference refers to numbered reference in the bibliography of this publication. PMID or link refers to the pubmed.gov identifier (PMID) for the publication or publications establishing the gene as a monogenic route to type 1 diabetes or a review of several publications  Click here for additional data file

Genes (8): AIRE, FOXP3, IL2RA, ITCH, LRBA, SIRT1, STAT1, STAT3
Column: Table_1.xlsx-B_Monogenic_Human_T1D-Gene_s

Genes (6): AIRE, FOXP3, ITCH, LRBA, STAT1, STAT3
Column: Table_1.xlsx-B_Monogenic_Human_T1D-Protein

Genes (100): AICDA, AIM2, AIRE, APCS, BCL2L11, BHLHE40, BLK, C1QA, C1QB, C1QC, CD19, CD22, CD226, CD48, CD70, CD72, CD84, CDKN1A, CFLAR, CORO1A, CRP, CSK, CTLA4, CXCR4, CYBB, DEF6, DNASE1, EP300, ETS1, FCGR2B, FLI1, FOXO1, GADD45A, GPR132, HLA-DQA1, ICMT, IFI16, IFNA17, IFNG, IKZF1, IL2, IL2RA, IL2RB, INPP5D, IRF8, ITGAM, JAK1, JUNB, KLK1, KRAS, LAT, LGALS9, LY9, LYN, MAN2A1, MAP3K1, MARCO, MARK2, MECP2, MERTK, MFGE8, MNDA, MTA2, MYD88, NFE2L2, NR4A1, NR4A3, P2RX7, PBX1, PDCD1, PECAM1, PIK3CA, POU2AF1, PPARD, PPARG, PTEN, PTPN22, PTPN6, PTPRC, RAD51B, RASGRP1, RASSF5, RC3H1, RO60, RXRA, SH2D2A, SLAMF1, SLAMF6, TGFB1, TLR7, TLR9, TNFRSF11A, TNFRSF13B, TNFRSF13C, TNFSF13, TNFSF13B, TRAF3, TRAF3IP2, TRIM21, TYROBP
Column: Table_3.xlsx-Murine_Lupus_T1D_BcellToler_2-Human_orthologue
Caption: SLE (Supplemental Table 1A), polygenic human SLE (Supplemental Table 2A) and murine Lupus genes (**Supplemental Table 3**)  Genes involved in lupus, type 1 diabetes, peripheral and central B cell tolerance from mouse models – Murine locus – genetic locus, gene name or common protein name of the gene. Gene location – murine chromosome and cytoband of the gene in question. GL Murine – gene location on chromosome in centimorgans. Human orthologue – where identifiable, the human orthlogue to the murine gene in question. Gene location (human) chromosome and cytoband of that human gene. Gene name – HGNC gene name of the gene where applicable. (HGNC = HUGO Gene Nomenclature Committee [https://www.genenames.org/]). Protein – abbreviation or common name for the protein encoded by the gene. Pathway – pathway implicated in the function of this gene in the corresponding class. Model – murine model where gene was implicated. Phenotype – phenotype resulting from gene alteration. Class – murine disease/model state implicated: either lupus, T1D, peripheral tolerance, central tolerance or some combination. PMID – PubMed ID of the publications supporting the link of the gene with a particular class  Click here for additional data file

Genes (74): AICDA, AIM2, APCS, BAX, BCL2L11, BLK, C1QB, CD19, CD22, CD226, CD24, CD38, CD48, CD70, CD72, CD84, CDKN1A, CFLAR, CORO1A, CRP, CSK, CTLA4, CXCR4, CYBB, DEF6, DNASE1, EP300, ETS1, FCGR2B, FLI1, FOXO1, GADD45A, GPR132, HLA-DQA1, IFI16, IFNA17, IFNG, IKZF1, IL2, IL2RA, INPP5D, IRF8, ITGAM, KLK1, LAT, LGALS9, LY9, LYN, MECP2, MERTK, MFGE8, MNDA, MTA2, MYD88, NR4A1, NR4A3, PDCD1, PIK3CA, POU2AF1, PPARD, PPARG, PTEN, PTPN22, PTPN6, PTPRC, RAD51B, RASGRP1, SLAMF6, TLR7, TLR9, TNFRSF11A, TNFSF13, TRAF3, TYROBP
Column: Table_3.xlsx-ListsForString-Full_Network

Genes (53): AIM2, APCS, BAX, BLK, C1QA, CD19, CD22, CD24, CD48, CD72, CD84, CDKN1A, CFLAR, CORO1A, CRP, CTLA4, CYBB, DEF6, DNASE1, EP300, FCGR2B, FLI1, GADD45A, GPR132, IFI16, IFNA17, IFNG, IL2, IL2RA, KLK1, LAT, LGALS9, LY9, LYN, MECP2, MERTK, MFGE8, MNDA, MTA2, PDCD1, POU2AF1, PPARD, PPARG, PTEN, PTPN22, PTPN6, PTPRC, SLAMF6, TLR7, TLR9, TNFRSF11A, TNFSF13, TYROBP
Column: Table_3.xlsx-ListsForString-Lupus

Genes (7): AICDA, CXCR4, FOXO1, GADD45A, MYD88, PIK3CA, PTPN22
Column: Table_3.xlsx-ListsForString-Central_Tolerance

Genes (22): BCL2L11, BLK, CD72, CSK, ETS1, IKZF1, INPP5D, IRF8, ITGAM, LGALS9, LYN, NR4A1, NR4A3, POU2AF1, PTEN, PTPN22, PTPN6, RASGRP1, TLR7, TNFSF13, TRAF3, TYROBP
Column: Table_3.xlsx-ListsForString-Peripheral_Tolerance

Paper: PMC9450536
